Paper: PMC5822876
Source: Rummagene, which extracts columns of genes from supplementary tables. Genes are given as human symbols even where the study used another organism, and not in the table's order.

Column: 9412387.f5.xlsx-Results-Unnamed_0
Caption: Table S5: the top directly related genes in RA relative pathways  Click here for additional data file
Genes (5): ATF2, FOSL2, HDAC9, JUNB, SMAD3

Column: 9412387.f3.xlsx-top_1000-Gene_symbol
Caption: Table S3: the top 500 differentially expressed genes (DEGs)  Click here for additional data file
Genes (439): ABCA9, ABCE1, ABCF3, ACACB, ACOX1, ADGRB2, ADIPOR2, ADNP, ADPRM, AFAP1, AHSA1, AK3, AKAP13, ANGPTL4, AOC3, AOPEP, ARFGEF2, ARFIP2, ARID5B, ARMC8, ARPP19, ASXL1, ATAD2B, ATF2, ATL2, ATP11A, ATP8B1, AXL, BAIAP2, BBLN, BBS9, BCAM, BCAT2, BCS1L, BEAN1, BHLHE41, BLTP2, BNC2, BTBD1, BTBD8, BTN3A1, BTN3A3, BZW1, C12orf57, C17orf58, C1QTNF1, C2CD2L, C9orf43, CACNB3, CADM1, CAP2, CARMIL1, CARNS1, CASC3, CASTOR1, CBLN3, CBX1, CCDC191, CCDC3, CCDC77, CCL19, CCNJ, CD47, CDC14A, CDC42BPA, CDC73, CDK6, CEBPB, CEP164, CEP95, CHD3, CHD7, CHIC1, CHLSN, CHPF, CHRAC1, CKAP2, CKAP5, CLCN4, CLDN1, CLDND1, CLSTN1, CNDP2, CNOT6, CNOT6L, CNRIP1, COA1, COL3A1, COL4A1, COL5A2, COL8A1, COLEC10, COMMD7, COPS8, CORO1B, COTL1, CPM, CRLF1, CRTAC1, CRTC2, CSNK1A1, CTBP1, CXCL10, CXCL13, CXCL9, CXorf65, CYP2C9, CYP4V2, DACH1, DBF4, DCAF7, DDX3Y, DDX54, DENND1B, DEPP1, DHRS12, DIO3, DIP2C, DPF2, DPYD, DUSP18, DUSP23, DYSF, EFEMP1, EIF4EBP2, ELAVL4, ELP4, ELP5, EMC8, EN1, ENPP4, EPB41L4B, ERLIN1, ERO1A, ESRRB, EVL, FAM20B, FAM3A, FAP, FASN, FBLIM1, FER, FGFBP2, FNDC3B, FOSL2, FRYL, FYB1, G3BP1, GABRA2, GADD45B, GALNT3, GARIN6, GATB, GET4, GFOD1, GNL3L, GOSR2, GPCPD1, GPM6A, GPRC5C, GPX7, GRAMD2A, GREM2, GRIN2A, GSR, GUCY1A1, HACE1, HAPSTR1, HDAC9, HEATR6, HEG1, HID1, HMGB1, HNRNPM, HOOK1, HOOK3, HOXB13, HSPA1L, HSPA4, IGF1R, IGF2BP3, IGFBP5, IL7R, ILF3, ING3, INSIG2, INTS6, INTS9, IRF2BP2, IRX3, ITFG1, ITPRIP, JCAD, JUNB, KALRN, KAZN, KCTD1, KDM1A, KDM7A, KIAA0232, KIF20B, KPNA3, KPNB1, LAMTOR5, LARP4B, LARS1, LDHA, LDHD, LHFPL2, LONP2, LRP1B, LRRC73, LST1, LTBP2, LTBP4, LYNX1, LYSMD2, MAGEF1, MAK, MAOA, MED20, MEGF10, MFAP3L, MGME1, MIB1, MKS1, MLH3, MPC1, MRAS, MS4A4A, MSRB2, MTMR11, MTR, MTURN, MYO5A, MYOF, MZT2B, NAA30, NAGLU, NCALD, NCOA4, NCOA6, NDFIP1, NDST1, NECTIN4, NEDD4, NEK11, NES, NGEF, NOVA1, NRP1, NSFL1C, NSMAF, NUDT22, NUP210, ODAM, OGFOD2, OGG1, OLFML2A, OPCML, OS9, PA2G4, PALM, PARP12, PCDH9, PCOLCE2, PDE4DIP, PDPR, PER1, PEX7, PFDN4, PGBD2, PHC2, PHC3, PHLDA1, PHYHIPL, PID1, PIGO, PIK3CD, PKD2, PLEKHG5, PLIN1, PNISR, PNPLA2, POLR3A, POLR3H, PPFIBP1, PPIG, PPM1L, PPP6R2, PRDX6, PRELP, PRPF6, PSMB2, PTPRS, PWWP2A, PWWP2B, QTGAL, RAB11A, RAB9B, RASD1, RASGEF1A, RASSF5, RBM19, RBM26, RBM33, RBM47, RBM48, RDH10, RELT, RERE, RETREG1, RGCC, RNF114, RNF121, RNF208, RNF32, RNFT1, RNPEP, ROCK2, RPS6KA2, RRM2B, RRS1, RUFY3, SAP18, SASH1, SAV1, SAYSD1, SCARA5, SCML2, SDK2, SELENOS, SEMA4B, SESN3, SETDB1, SF3A3, SH2D2A, SH3BP5, SIRT2, SLC12A7, SLC13A5, SLC30A6, SLC38A9, SLC40A1, SLC43A3, SLC8A1, SLC8A2, SLC9A6, SLCO2A1, SMAD3, SMIM3, SMKR1, SMYD3, SNCB, SNX9, SOCS4, SORBS2, SORL1, SOSTDC1, SPINT2, SPOUT1, SPRN, SPSB1, SPTLC3, SREK1IP1, SRP68, SRSF10, STK32C, STOML2, SULF1, SUPT5H, SWT1, SYK, SYNPO2, TAF10, TAP2, TBC1D31, TCF7L1, THAP3, THNSL1, THSD7A, TIMP2, TIPARP, TIPE2, TLE4, TM9SF4, TMEM121B, TMEM185B, TMEM200A, TMEM270, TMTC3, TNS2, TOB2, TP53I3, TPD52L1, TPM2, TPR, TPST2, TRABD, TREM1, TRERF1, TRIM4, TRIM66, TSKU, UBAC2, UBAP2, UBE2Q1, UBE4B, UBTD1, UBXN2A, UBXN2B, UNC79, USP14, VEGFC, VEPH1, VIPAS39, VPS33B, VPS36, VRK3, VSIG4, VWCE, WASHC4, WDR64, YAE1, YIPF4, ZBED5, ZBTB1, ZBTB22, ZBTB40, ZBTB46, ZBTB7C, ZC3H13, ZFAND5, ZFP36L2, ZNF264, ZNF678, ZNF704, ZNHIT6, ZWINT
